Source: Rummagene, which extracts columns of genes from supplementary tables. Genes are given as human symbols even where the study used another organism, and not in the table's order.

Genes (6): ACTB, GAPDH, H3-3A, PPIA, RPL4, TBP
Column: 1471-2199-10-112.nxml--Symbol; 1471-2199-10-112.nxml--Gene
Caption: in R. microplus and from 11.8 (ACTB) to 34.3 (GST) in R. appendiculatus (Table **2**)  Cycle threshold (Ct) values of candidate reference genes and Bm86ACTBBTUBELF1AGAPDHGSTH3F3APPIARPL4TBPBm86

Paper: PMC2809063
